Paper: PMC9202509
Source: Rummagene, which extracts columns of genes from supplementary tables. Genes are given as human symbols even where the study used another organism, and not in the table's order.

Column: bsr-42-bsr20220225.nxml--Biomarker
Caption: 4.10E-05, which is similar to the genes which are known as chemotherapy resistance-related genes (**Table 5**)  ROC analysis demonstrated predictive value of published biomarkers for chemotherapy response in BC using ROC PlotterXBP1ABCG2PKM2BCL6PGK1ADAM10SYTL4ATP6V1B1PARK2CCL5rac1MUC17ASAH1IMP3DDIT4GSTP1BRCA1DDX43SERPINA6BEX1SLC26A3LAPTM4BDUSP4FGFR1FKBP4S100A9TOP2ANEUROD1
Genes (27): ASAH1, CCL5, XBP1, TOP2A, DUSP4, BCL6, PKM, ATP6V1B1, LAPTM4B, ABCG2, NEUROD1, SERPINA6, DDIT4, BEX1, SLC26A3, SYTL4, GSTP1, DDX43, PRKN, IMP3, MUC17, BRCA1, FKBP4, PGK1, FGFR1, S100A9, ADAM10
